Gene lists read by software from the paper's tables and supplementary files (Rummagene). Names were converted to human gene symbols, whatever the organism studied; row order is not kept.

Genes (9): APP, BCLAF1, DDIT4, FKBP1A, HYCC2, LUC7L3, PBX2, WSB1, YWHAQ
Column: pone.0233713.s005.docx-1-Table_3_Candidate_biomarkers_for_distinguishing_breast_lesions_from_controls_1
Caption: Submitted filename: Response to Reviewers - Feb.21.20.docx  Click here for additional data file

Paper: PMC7272048
